Paper: PMC6349243
Source: Rummagene, which extracts columns of genes from supplementary tables. Genes are given as human symbols even where the study used another organism, and not in the table's order.

Column: JCMM-23-1059-s006.docx-0-Genes
Caption: using SYBR Green with normalization to GAPDH. The primers used are listed in Table **S1**  Click here for additional data file
Genes (5): FGF21, GAPDH, PDX1, SNAP25, VAMP2
